Source: Rummagene, which extracts columns of genes from supplementary tables. Genes are given as human symbols even where the study used another organism, and not in the table's order.

Genes (8): APC, BRAF, EIF1B, KRAS, NRAS, PIK3CA, SMAD4, TP53
Column: MOL2-16-3654-s002.xlsx-Supplementary_Table_S2-Unnamed_1
Caption: reporting the corresponding wild‐type sequence. Primer/probe sequences and PCR protocols are provided in Table **S2**  Table S2. Information on all ddPCR assays  Click here for additional data file

Paper: PMC9580876
